Gene lists read by software from the paper's tables and supplementary files (Rummagene). Names were converted to human gene symbols, whatever the organism studied; row order is not kept.

Genes (515): RCE1, ZNF486, ASPH, SECTM1, EMP3, EIF4ENIF1, TSTD2, TEX29, UNC5B, ARHGAP26, PCDH10, MTSS1, CYRIB, COCH, NT5E, MIDN, DCUN1D1, GAS1, ANGEL1, PARVB, PTRH1, NDRG1, FOSL2, GGT5, IL11, SULF1, WAPL, JUND, FGD4, PHOSPHO2, DPP10, MYOC, ATP1B1, CDH24, CDC6, PSMD4, FAXDC2, DES, TOMM34, AHCYL1, FAM181B, FAM20C, HAPLN3, RASL11A, GXYLT2, MFAP2, WDR81, MMP3, CCDC134, ANXA5, MAP3K8, GADD45B, B4GALT5, IFIT1, RSPH9, B4GALNT1, ANKRD33B, MELK, COMP, VSIR, ROBO1, TKT, LTBP4, AEBP2, CDK12, BTG2, GTF2E1, ADIPOR1, RTN4RL2, ULK1, SLC2A10, ALDH1A1, PTX3, HIRA, RHEB, SESN1, GALNT10, ATOSB, SLC19A2, DUSP5, CKAP4, FMN1, ADGRB2, TGIF2, BFAR, TNFAIP2, TGFB3, ADH1B, UBE3C, LIMA1, PKNOX2, PEAR1, NFKBIZ, SRXN1, PLRG1, SF3B1, RBFOX1, SIRPA, PRRT2, CDK2AP1, OGN, LAMC1, ANGPTL2, FMO2, TNFSF9, FIBIN, BMP4, GUCY1B1, ANPEP, GDF15, SBSN, GCLM, APLN, CRYAB, PCOLCE2, PI16, SPTSSA, PXDC1, BMI1, SFRP4, ZNF814, RMND5B, RND1, STAU1, C11orf96, ADAMTS15, MYADM, PDK4, KANSL3, MTG1, BCL6, CLU, MBNL1, PNRC1, INA, SMARCD3, TTC23L, ID4, HHEX, CALB2, LAYN, HILPDA, IRS4, STK38L, SOCS7, REEP2, TNIP1, A4GALT, ZFTA, PFN1, NATD1, AVPI1, GFPT2, CCAR1, FCGRT, F2R, TPM4, TRAM2, PC, ESYT2, PTGER2, TMEM140, NPB, GABARAPL2, MELTF, DGKI, SOX4, PRNP, C7, OASL, FAM131A, MARCHF4, CX3CL1, FAM234B, CLDN15, ZCCHC24, BASP1, TBC1D4, TTL, RAB3D, CD1D, GSX2, CTTN, XPNPEP2, TCF4, CTSL, CWC22, AKR1C1, KIT, LRRC7, CPSF2, FRS3, OLFM2, EIF4A2, SOCS1, PIP4K2A, SLC20A1, PGM5, CTBP2, CPA6, HOXB2, IGSF8, BCAM, SQSTM1, CCL20, RBM38, SPRED1, MSN, SOCS2, MKNK2, SLC16A6, SPINT2, ARL9, PLEKHH2, EEF1A2, IMPA2, VLDLR, ZRANB1, TBX4, GTF3C5, FSTL1, SFRP1, TRIM4, ADAMTS4, MMP1, ADAMTS2, DNAJC1, RCAN1, EBF3, EPRS1, SLC7A11, ECH1, SRPX, RAB11FIP1, EIF5A, SLC40A1, CCL8, MSRB3, BDNF, RDH10, MN1, IL13RA2, CDC50B, TACR1, TCEA3, HSPA1A, PODN, GLDN, WEE1, INTS15, INPP5A, STEAP3, SEMA6A, IDH2, HNRNPC, CPXM2, MOCOS, POFUT2, ARHGDIB, STIM1, CREB5, CERCAM, CLIC4, TRAF4, OSBPL2, KCTD17, SLC6A6, TXNDC5, PPP2R5C, CYP27A1, NINJ1, TGM2, NPR3, SCARF2, MID1, PTPRJ, TSPAN9, RORB, MEGF9, JUNB, HERC5, PITX2, UBE2H, YIPF5, SEC14L6, IGFBP5, TCF21, NR4A1, CD83, CLSTN3, THBS1, SEMA3D, FMOD, P3H4, CSGALNACT1, PSIP1, MT3, CCL26, ZFP36, TPT1, DAZAP2, EZR, FBLIM1, CCN1, PCDHGB6, RRAD, TM4SF4, TXN, WARS1, CCND1, RNF149, RPSA, USP33, CLN8, TINAGL1, CNNM4, ABTB1, ERFE, BRINP3, HTRA1, CLEC14A, MYL7, NDUFC1, CEBPD, RNF128, GABRE, ATP5MC3, ICAM1, CDR2, LTBP1, XRCC5, SUN1, PSD, SNX18, CLDN11, CTDP1, SNTB1, SPTBN1, AURKA, ABCC1, NFIC, LRRTM3, RMDN1, PHC3, GNPDA1, S1PR3, EYA2, C1orf52, PLIN2, DNAJB1, GPC4, CSRP2, SLC39A14, ABHD17C, KLHL21, FOXP1, VPS4A, SPECC1L, FBLN2, MXI1, NOVA1, GNA13, C14orf93, TGIF1, PTGIS, GRAMD2A, CACNA1I, IFNGR1, ADRA1A, ZNF248, S100A11, CCKAR, CDC42EP3, ECE1, ANXA2, ST3GAL4, ZC3H12A, METTL21A, ZFPM1, CLDN18, PRR5, TGFBR1, DENND6A, DDIT3, PCSK5, SLC1A5, HSPB1, CRISPLD2, HSPA6, ATF5, PIM1, ITGA2, LIF, VCAM1, SLC6A15, DDIT4L, CORO6, B9D1, FOS, TSC22D3, ANXA1, RSBN1L, PLPP3, PPP1R3F, SAT1, RGS2, SLC2A12, TYRO3, KLF2, PTGS2, NR4A3, JMJD4, LDLRAD3, AKR1C2, DMD, GALNT15, SEMA3A, AP3M1, ZNF106, PARK7, PKDCC, HOXA3, PBXIP1, SSPN, CCNI, FGL2, BRD2, SHF, MBNL3, PALLD, ALKAL1, ACTB, HLF, LBH, PSENEN, ADAMTSL4, SYNGAP1, KCNE4, RASSF4, GAS7, PRRT1, FHL2, PLK2, SST, INTS10, VASN, FOSB, POU2AF2, XRCC3, CPZ, PRIM2, MRPS5, HSPA2, UBE2L3, EPHA4, TNFRSF11B, PIM2, IL15RA, TRPV2, RGS16, GABARAP, TAF12, PLEKHM2, PRMT5, GSDMD, DCN, CISH, PARD6G, PDE3A, STARD3NL, RARRES1, IFNGR2, TMEM91, NID2, RAB12, ANKLE2, BMERB1, TSKU, PLSCR4, EGR1, NDNF, HSPA1B, NAAA, FHOD3, AKR1C3, NCK1, GPC6, GATA6, QPCTL, RPS27, PGD, ANXA6, CDC25C, NSMCE3, DHRS3, EFNA5, PGF, SLC4A4, BHLHE41, GRAMD1A, SFRP2, KCNG1, FST, RNF122, MOCS2, RHOBTB3, FAM120AOS, IRF7, ANO4, GAA, COA1, ISM2, TSPAN10, CCNB1IP1, CYB5R3
Column: oncotarget-07-25150-s002.xlsx-tab-Unnamed_1; oncotarget-07-25150-s001.xlsx-tab-Unnamed_1
Caption: including 515 down-regulated and 99 are up-regulated in BSM cells from asthma patients (see **Supplementary Table S2**)

Paper: PMC5039037
